Paper: PMC11515968
Gene lists read by software from the paper's tables and supplementary files (Rummagene). Names were converted to human gene symbols, whatever the organism studied; row order is not kept.

Column: pone.0301733.s003.xlsx-SupplementTable-Equalivent_to_manual_list
Genes (6): F12 F11 F9 ATP5PF F10 HMX1
